Paper: PMC12867109
Gene lists read by software from the paper's tables and supplementary files (Rummagene). Names were converted to human gene symbols, whatever the organism studied; row order is not kept.

Column: pai-11-014-s01.pdf-0-Marker
Genes (15): ADGRG1, CCR4, CCR7, CD14, CD163, CD27, CD38, CD86, CX3CR1, CXCR3, ICOS, PTPRC, SDC1, TNFRSF4, TNFRSF9
